Gene lists read by software from the paper's tables and supplementary files (Rummagene). Names were converted to human gene symbols, whatever the organism studied; row order is not kept.

Genes (871): POMGNT1, FAM185A, RSL1D1, SEPTIN6, TTC14, RNF146, TSPAN15, ENTPD1, MDFIC, INO80B, NTHL1, CGGBP1, ARHGDIA, NUAK1, ALG11, CCDC191, RBM6, UBE3C, UBP1, SORBS1, SDHAF1, ECE1, CFAP77, COXFA4L2, GNB3, SUPT7L, BBS1, SESTD1, CPZ, UBL7, HLA-C, PRKCB, CNTN3, CCDC57, ZNF460, GNB4, WDR19, SF3B4, GALNS, FAM229B, GLI4, SYT2, CFAP298, DHX32, YRDC, DIAPH3, NAV2, NTAQ1, NPLOC4, SMS, CCDC78, KCNRG, PYGL, ODAD4, WSB1, PUSL1, PCSK2, CYP27A1, CALCOCO1, TMEM185A, CDHR5, DMWD, LENG8, BEND7, MAP3K12, MYC, MKRN3, DCC, RABL2B, ARB2A, SENP8, DCLRE1B, CLK4, LSS, TUB, SELENOK, MGAT5, PLXNA4, RGS10, NBEAL1, LPCAT4, CENPS-CORT, AFAP1, FAABTP, CFAP69, ZNF585B, MEAF6, AREL1, NME9, RNF150, ANKRD26, TEKT2, PROCA1, PLEKHA3, AMD1, AFMID, ZNF106, FKBP1C, PPP1R9A, FNBP1L, ZDHHC12, ZFP2, SLC9A3, CYB5A, KIAA1671, TP53TG5, PAIP2, PLEKHG1, PPP2R1A, COL4A1, MSRB1, PJVK, ZNF408, FXYD7, RAB12, ZNF446, CCS, SEPTIN9, KANK2, CHST3, PLOD3, FOXN4, PRICKLE4, NFYB, QDPR, OSGEP, TPM2, ENO3, SRRM4, SGK2, RIMS3, RADIL, ZNF813, MOV10, CFAP36, DDX17, MINDY4, UHMK1, GALT, NAA16, TNNI3, SLC35A4, CEP70, SASH1, EIF3I, PIAS2, WDR27, NENF, ZMAT1, NPIPA1, CBY1, ZDHHC1, SUOX, PRRT4, BORCS6, GGA2, SYNGAP1, ANKRD10, MIEF1, CLDN1, ZNF334, MUL1, DRC3, ODAD2, LRRC41, SPIN2B, TASP1, CNPY4, EFTUD2, LIMS1, AMOTL1, DHX37, PRR36, IGIP, CPLANE1, WDR31, ACSS3, RBP5, TSLIG3A, PEPD, GDPD2, HSF2, DYNLL1, OBSCN, PRIMPOL, IQCE, KIRREL3, WIPF1, PAN3, NMT1, MAB21L2, SMC2, UBA5, PIN1, ZNF302, PHF21B, RPAP3, TEKT3, TH, INAFM2, MATCAP1, PFN1, RCBTB2, SIX4, NPTX1, ZNF574, SEC31B, ADAMTS10, PPP1R3E, CACNB1, SAT2, LRCH4, BDH2, LRRC71, CCKBR, FBF1, NFS1, WDCP, DTX3, SDCBP, ACLY, GIPR, IZUMO4, SPATA25, ECSIT, TTLL3, CDADC1, TVP23C-CDRT4, E2F8, ERMARD, GSTM2, FGD5, SNX7, PIP5KL1, SEMA5A, PLXDC2, KLF16, IQCC, PCP2, VPS9D1, VPS4B, GNG4, PDLIM3, TLN2, NPHP1, NTN5, C1QL1, NANS, CDRT4, CADM3, MPIG6B, CORO7, BCR, C3orf62, OPA3, RHOG, TNK1, ST3GAL1, ZNF468, CBFB, SOX15, CDC42EP1, POLR1F, CHKB, KIAA0753, TVP23A, RALY, NEK4, DHRS3, VPS18, TP53INP2, PLCH1, ABT1, MRPS12, ADAM19, GK, IRF2BP2, TAB2, TDRD3, CTSO, JPT1, ITM2A, SLC1A5, TMEM91, IFT172, IL18BP, CNOT11, CEP83, DDX59, FAM193B, ALG3, ICMT, LIPT2, ARRB1, ADAM10, PPIF, SLC27A4, SNAPC4, ALAD, SGSM1, RAB4B, CSNK1G1, RAD9A, HLA-DPB1, VCL, UBXN4, TIPE1, DNAI1, LIME1, PAQR6, ABITRAM, RXRG, ANO5, APRT, SH3BGRL, CCM2, SNAI1, TINCR, PPM1F, SLC12A4, ALDH9A1, FGF8, ZNF514, GNG11, RAC3, PNPLA2, SRM, AMY2B, DALRD3, PABIR1, IFT54, FAM181A, CDK10, PLA2G4B, B4GALNT1, EXOSC5, PLAT, ZC3HAV1, ARCN1, CCDC148, ADRA2C, C5AR1, ZFHX4, INTS5, ASAP2, CATSPERH, FNBP4, H2BC5, CYP4V2, IQCK, PLK2, GUCY1A1, SH2B1, SRD5A3, ERRFI1, ELK3, C11orf71, B9D1, KAT2A, AKT2, SPPL2B, SVIP, SHANK1, PCDHB5, PTS, PSMD1, TNIP2, VIRMA, C1orf216, IDH1, ZNF706, PRRT2, STXBP5, SRPRB, DNAAF4, CEP120, TUBG1, LRRC10B, YPEL4, PIBF1, CHCHD4, PRPF40B, H2AC8, SLC25A20, TNRC6C, TOX2, ZNF488, HSD17B2, TUBB3, WDR6, CD200, ZMYM5, GRIK1, TTF1, HTR1B, FST, LAMA4, COLQ, LZTS1, PDRG1, CDNF, CFAP91, CCDC33, PTGIS, WDR36, CCDC74B, PXMP4, HIGD1A, ASPHD2, OGFOD1, NRBP2, NRCAM, HIVEP1, GOLGA8B, IFITM10, TIGD2, KDM7A, B4GALT5, EHD4, ACACA, CHP1, GSDMB, AP3S2, SLC60A2, ZCWPW1, R3HDM2, COA7, ZNF300, CD74, DCTPP1, PHF20, CACNG8, CGREF1, ANKRD61, FSCN2, ZNF766, SEMA7A, IDUA, NIPSNAP3B, KCNH1, DXO, IFT81, PTGES, TMEM74, PRCC, SYT17, JMJD1C, SERTAD3, IGFBP2, CD320, AP1M1, UPF3A, SNAI2, PNO1, SLC25A29, TDRKH, LMLN, FAM228A, MRPL44, AZU1, PILRB, S100A10, WRNIP1, LIMK1, QTGAL, WDR90, RTL8A, SH2B3, HYLS1, CHST8, DUSP16, FMNL2, ROBO2, CYB5R3, PDIA2, DCAF8, RIMS4, BRCA2, ATF1, BTBD19, BAIAP2L2, CDKN1C, SCAMP2, CCND3, RTN4RL2, UNC80, MAD2L1, SEC22B, C11orf24, CASZ1, SCNN1D, CYP2D6, ECHDC3, PDCD4, SACS, P3H3, ZC3HAV1L, GUCA1A, GAA, PRKG1, RPL39L, DGKA, JMJD7, USP43, ANAPC16, TRIB3, CHAC1, JMJD7-PLA2G4B, POLR3D, FNDC11, CERCAM, FUOM, THSD7A, TARBP1, LIAT1, SUDS3, WNT7A, PRRT1, LENG9, TIMM13, PID1, TK1, LCMT2, COG4, L3MBTL1, POP7, TBL3, DMPK, LETMD1, IQCN, PHKA2, BRD3OS, RAP1GAP, CLPB, VAC14, MOB3B, C19orf12, SIRT3, RIPPLY3, CAND2, CHD3, EFEMP2, CFAP44, PYROXD2, GATAD2A, ZDHHC7, PMAIP1, DUSP7, HAUS2, CENATAC, FHIP1B, PYCR1, SPMIP4, KATNAL2, EFCAB7, DONSON, DCDC1, DEPDC7, NUBPL, SEL1L3, ENKUR, IFT43, NT5C3A, G3BP2, MAP1LC3C, C5orf22, ADM2, DUSP28, HDAC10, RPL28, CDK9, PTPA, UQCC6, FAIM2, ZNF713, CCDC136, ZNF462, ATP5F1A, ABTB1, PLCD1, NPIPA3, PRSS51, ZBTB1, ASAP1, ALDH4A1, AEBP2, ENTREP3, PDGFD, APBB3, SLC61A1, PWWP2B, PIGW, TUBB, OPCML, LRRC55, VEGFC, MMD, PAFAH1B3, NPTX2, CLDN6, RNF24, LRRC61, MAMDC4, PTF1A, IDI2, NUDT8, ZNF668, MON1A, SLC25A12, NPR3, PMPCA, LRIF1, TANC1, GREM2, PHF10, PAQR8, FABP7, SPART, ETS1, WIPF3, NUP62CL, ARMH1, ASIP, SYCE2, SMARCD3, RNFT1, CREBZF, FRY, ZNF331, SLC52A2, MRNIP, WSCD2, EMB, ZCCHC24, GFOD1, WFS1, FAXDC2, IRX2, AHCY, IQANK1, PEX16, SPIN3, CFAP410, EGLN3, PACRGL, C9orf72, ATXN2, ANKRD36B, PPP1R26, LUC7L, CORO1B, AGA, SMG9, CDHR3, DDRGK1, CHMP3, RMI1, VOPP1, DPYSL4, MUTYH, NR2F6, TOP2B, EPHB4, AKAP8L, LAMC1, VASP, CHKA, JUN, PIPOX, MRPL32, JPH3, LRRTM4, ZC3H12B, CCDC157, NHEJ1, CALD1, CSRP1, ULBP3, DCDC2B, DAAM2, S1PR3, SCG5, CXCL12, SMTN, PDLIM1, RAPGEFL1, SZT2, VPS26C, DYNC1H1, RSKR, TBC1D10C, DDX49, PCDHB6, MAPKBP1, NIBAN2, FITM2, DHCR24, MSI2, PATJ, NT5DC2, CCDC181, IMPDH1, SHKBP1, INPP5F, FCHSD2, AMH, ISLR2, PML, RNF26, SAC3D1, CTU2, SLC35C1, ASIC3, C11orf96, LOXL2, FIBCD1, RNPEPL1, CAPRIN2, DPP3, SLC29A1, CDK17, ZMYND11, ZNF432, BICD2, SLC43A3, FOXN3, SRRM2, SHISA7, VTI1B, DDX19A, EZH1, PIEZO2, FTO, PEMT, ZNF770, KCTD10, ARHGAP28, AKIRIN1, CIB2, NEBL, SPNS1, ZNF214, ARMCX4, RND2, NXT1, IFT56, NABP2, GLB1L2, CIAO3, PALM3, FLII, PPIL3, MSANTD4, FKBP1B, PRPH, CFAP298-TCP10L, ATP23, DNAH1, ETV4, CEP112, BFAR, INKA1, SLC38A6, ZFP64, TUG1, PIH1D2, CROT, ADAM12, SPRY1, RDH10, GPR173, CPLX3, PLPP7, ZFP37, NUDCD3, SNX10, TDRP, BRICD5, NEURL2, PNKP, PLAU, TMEM67, PABPN1, SH2B2, TTC32, TMEM161B, PSME3, GSTA4, C20orf96, DUT, NLGN2, CCDC159, NGFR, DEF6, POMT1, CARD19, H2BC4, ATP8A1, SPATA6, ANXA9, IFT46, CNTN2, SLC25A1, WBP1, IFT57, PAG1, ZFP36L2, LYRM7, HINT1, TRIM21, HS3ST3B1, KCTD17, YJEFN3, SSR3, RALYL, MLH3, XKR8, KCNK3, UBE3D, IFT74, SERPINB9, VCAN, ACAP1, FADD, STK36, ZSWIM3, RNF157, RPRM, TMEM234, GSTM4, VPS37C, NIP7, SNRNP70, IMMP1L, FABP5, CLHC1, ACTN1, FAAH2, VARS2, CBX8, RPS6KA1, SLC45A3, TUBGCP6, EPM2AIP1, DKK3, THAP4, CFLAR, TUBB6, DZANK1, FLNC, MZF1, FAM227B, CREBL2, LY6G6C, TSNAXIP1, TTC21A, SCFD2, JUP, FSIP2, CDH24, ANO8, LPXN, LYPD3, TPRA1, IL11RA, SSR4, CRYAB, ASTN2, PPP1R16B, CLP1, DHX8
Column: 41467_2020_19264_MOESM4_ESM.xlsx-Con-E3_vs_Con-E4-Column_ID; 41467_2020_19264_MOESM6_ESM.xlsx-Fig_S7D-GeneID
Caption: AD status on transcriptional profiles in iPSC-derived organoids, we performed RNA-sequencing (RNA-seq) at week **1**  Supplementary Data 1

Genes (879): MRTFB, RIMS3, EHD4, MOB3B, DCAF8, PMPCA, ENO3, CDHR3, ASAP1, PROCA1, RALY, DYNLL1, SLC45A3, TASP1, SPMIP4, LCMT2, CENPS-CORT, SLC9A3, TNRC6C, YJEFN3, CPLANE1, RAP1GAP, FSCN2, HS3ST3B1, PLOD3, GSDMB, DCTPP1, PID1, SRRM4, NPIPA1, DKK3, TOP2B, MRPS12, UBE3D, CFAP69, CALCOCO1, R3HDM2, GNG11, TP53TG5, VPS9D1, CHMP3, WDR6, PLK2, TSPAN15, CCS, ST3GAL1, DAAM2, TDRKH, AP1M1, JPT1, NUAK1, NTAQ1, HAUS2, TRIM21, GSTM2, CCM2, IQCK, DYNC1H1, PLEKHA3, PLAT, KATNAL2, ASPHD2, MT-CO2, FAM181A, C5AR1, PRPH, SPATA6, SHANK1, FXYD7, CDADC1, DEF6, CNTN3, ELK3, H2BC5, GAA, PRRT4, ALDH9A1, CDK9, OPA3, DNAH1, PDCD4, RNF150, C5orf22, KAT2A, RPAP3, AKIRIN1, AGA, EZH1, NT5C3A, C9orf72, IFT54, ZMYM5, ASTN2, GK, JUN, ADAM10, COG4, HTR1B, ABTB1, CGREF1, GSTA4, AMOTL1, ULBP3, LAMA4, CFAP77, NIP7, CBFB, PYCR1, FAM228A, ZBTB1, SRD5A3, ALAD, CEP83, TLN2, ATP8A1, CFAP44, ARB2A, FAABTP, TVP23C-CDRT4, PRKCB, IFITM10, SCG5, SH3BGRL, FLNC, POLR1F, MLH3, LOXL2, SOX15, GLB1L2, RBM6, PHF20, IQCE, ZNF331, BDH2, TNNI3, OSGEP, IL11RA, BICD2, CCDC148, C11orf71, USP43, NANS, IDH1, TBL3, ZNF468, CFAP298, CFLAR, SLC35C1, DGKA, TH, PXMP4, PPP1R3E, ALG11, ANKRD61, ERMARD, PIBF1, ZNF408, UQCC6, LPXN, C20orf96, ZNF766, JMJD7-PLA2G4B, TDRP, MIEF1, BORCS6, CCDC78, CHN2, GNG4, WSCD2, PLPP7, HINT1, ENKUR, RAC3, ARMH1, NBEAL1, CD74, L3MBTL1, TANC1, SHISA7, RDH10, CASZ1, NPTX1, DZANK1, COA7, SH2B2, PTGIS, CCDC159, BAIAP2L2, SCNN1D, SDHAF1, PAQR6, RTN4RL2, PIAS2, DCLRE1B, LRIF1, CATSPERH, P3H3, LRCH4, NLGN2, VPS4B, ZDHHC1, ABT1, WDR19, MPIG6B, SZT2, FST, FITM2, DHX37, BTBD19, SLC25A1, SAT2, EPHB4, MEAF6, TARBP1, NPTX2, APRT, KIRREL3, SPIN3, GRIK1, PRIMPOL, CNPY4, CD320, RHOG, PRRT2, ABITRAM, SCFD2, ICMT, DUT, EFCAB7, NXT1, POMT1, MMD, LENG8, HSF2, CGGBP1, WSB1, ZNF462, CCDC74B, IRF2BP2, SNX7, ZNF770, CORO1B, ZMAT1, TUBB3, UHMK1, NHEJ1, FAM193B, CENATAC, RSL1D1, ZDHHC12, CRYAB, GDPD2, NFYB, TUB, NAA16, RAB4B, SSR4, ACTN1, PALM3, CHP1, PIEZO2, ARCN1, CAPRIN2, CDRT4, LPCAT4, CACNG8, GNB3, CORO7, IFT74, TP53INP2, CACNB1, VAC14, CHKB, LRRC55, OBSCN, CIAO3, LAMC1, HSD17B2, CYP4V2, ENTPD1, SMS, SERTAD3, FAM185A, STXBP5, FTO, RCBTB2, CALD1, CLP1, IFT46, PAGR1, CCDC157, SLC43A3, DNAI1, NUBPL, PCDHB6, DRC3, KCNH1, DONSON, CNTN2, SPPL2B, TMEM161B, ACSS3, SAC3D1, EIF3I, C11orf24, POP7, PTGES, STK36, PIGW, NPR3, H2AC8, ADAMTS10, ANKRD26, NTHL1, SENP8, TOX2, LY6G6C, LRRC10B, NEK4, VEGFC, ASIC3, SORBS1, ENTREP3, PCDHB5, ATP23, ACAP1, RMI1, LRRC71, SNAI1, RABL2B, AMD1, TSLIG3A, SH2B1, PEX16, CDNF, ANAPC16, DCDC1, PSME3, CBY1, IQCN, B4GALT5, TUBGCP6, SEC31B, CCKBR, ZNF668, PAQR8, INAFM2, ZCCHC24, VPS18, PRKG1, SLC27A4, CYB5A, RPL28, FAM227B, CBX8, ODAD2, MZF1, CEP120, YPEL4, GIPR, RPS6KA1, APBB3, SNX10, AEBP2, SPIN2B, ATP5F1A, CCDC57, CHKA, TMEM234, AFMID, SRM, CHAC1, SLC1A5, MGAT5, NPIPA3, PDLIM3, DDX49, SERPINB9, MRNIP, SIRT3, DCC, ZCWPW1, WBP1, CNOT11, NT5DC2, E2F8, AREL1, COLQ, BRCA2, ZNF813, CEP70, KIAA0753, DHRS3, NFS1, NPHP1, PHF21B, ISLR2, CREBZF, IQANK1, HLA-C, DIAPH3, VPS37C, PDRG1, TTLL3, RBP5, KLF16, SVIP, TVP23A, LIMS1, S1PR3, CSNK1G1, ZNF214, PAFAH1B3, SACS, CCDC181, FIBCD1, ECHDC3, ANKRD10, CERCAM, TUBB, CDK10, ZNF713, UNC80, IDI2, SNAI2, DDX59, FKBP1B, SMC2, ADAM12, BCR, AP3S2, SMTN, ADAM19, MAP1LC3C, YRDC, ZNF300, CTSO, PMAIP1, GLG1, TIPE1, MSRB1, CCDC33, CDK17, TBC1D10C, ANXA9, CYB5R3, ITM2A, RALYL, PFN1, KCTD17, UBXN4, TK1, IMMP1L, PYROXD2, SH2B3, PLEKHG1, TIGD2, SUOX, PNPLA2, RND2, CDKN1C, IFT56, ATF1, CDHR5, SNAPC4, GUCY1A1, INKA1, COL4A1, PLCH1, ACACA, PAG1, INPP5F, CLDN1, C11orf96, NIPSNAP3B, GUCA1A, MAP3K12, SPRY1, GGA2, TPM2, PPIL3, HIGD1A, MOV10, TEKT3, TUG1, FAIM2, DHX32, DHCR24, LRRC61, PDGFD, CXCL12, IZUMO4, WIPF3, BRICD5, MYC, RTL8A, FRY, GFOD1, GALT, MATCAP1, DUSP28, DALRD3, ARHGDIA, SGK2, FADD, PUSL1, FSIP2, RNPEPL1, SESTD1, PDLIM1, CLK4, OPCML, ZNF334, KCNK3, SLC12A4, SGSM1, FABP5, G3BP2, TTC21A, ZNF514, ZFP2, LRRTM4, TTC14, BEND7, KDM7A, ATXN2, NEBL, PPIF, PLXDC2, PPP2R1A, TPRA1, NIBAN2, RNF24, NENF, LYPD3, MAB21L2, ALDH4A1, GATAD2A, SPART, ZNF446, TUBG1, PPM1F, LUC7L, FOXN4, NPEPL1, ZNF302, PACRGL, FMNL2, CFAP410, ADRA2C, CDC42EP1, SUDS3, CAND2, RNF157, PRPF40B, DUSP7, PLAU, THAP4, PRCC, HLA-DPB1, CDH24, PAIP2, MUTYH, CHD3, UBE3C, TRIB3, ZSWIM3, C19orf12, RAPGEFL1, PML, SMARCD3, RAB12, SEPTIN9, MKRN3, CYP27A1, ZFP64, PIH1D2, CSRP1, SRPRB, SHKBP1, EGLN3, ERRFI1, AHCY, FLII, FBF1, PCSK2, JUP, DDX19A, ZNF488, FNBP1L, RADIL, PEMT, LSS, WDR31, SELENOK, GPR75-ASB3, B4GALNT1, SPATA25, CD200, GOLGA8B, NRCAM, WDR27, ZC3HAV1, ZC3HAV1L, QDPR, LENG9, FHIP1B, POLR3D, AZU1, FAM229B, TSNAXIP1, SEMA5A, NME9, ZNF432, FCHSD2, ARRB1, WDCP, ZNF460, THSD7A, KANK2, ASIP, CPLX3, ZNF574, MSANTD4, ADM2, WFS1, DPP3, SCAMP2, FGF8, VPS26C, RPL39L, AMY2B, RIPPLY3, RNFT1, RIMS4, MSI2, EFTUD2, WDR36, SLC25A20, AMH, NEURL2, QTGAL, DDRGK1, INO80B, CFAP36, MDFIC, GREM2, DCDC2B, EFEMP2, SYT17, S100A10, CHCHD4, TMEM91, IGIP, ANO5, FNBP4, ETS1, EMB, JMJD7, SLC60A2, PJVK, NR2F6, IFT43, WDR90, WNT7A, XKR8, TMEM67, BRD3OS, VOPP1, SPNS1, DUSP16, PSMD1, FGD5, KCTD10, IL18BP, PATJ, IRX2, CROT, UBP1, SLC25A12, C1QL1, NPLOC4, PTPA, LIME1, UBA5, SEL1L3, PYGL, TINCR, DPYSL4, ZMYND11, NMT1, FAXDC2, PILRB, JMJD1C, MT-ND2, ARMCX4, TUBB6, TNK1, TTF1, GLI4, SLC35A4, ECE1, RNF26, BBS1, PLCD1, VTI1B, PEPD, RNF146, FNDC11, PABPN1, SUPT7L, PIN1, ZFP37, PHF10, VIRMA, SPATA9, NTN5, FKBP1C, VCL, PPP1R9A, SEC22B, CADM3, SEMA7A, IFT57, LZTS1, SNRNP70, NGFR, ETV4, ZFP36L2, PLA2G4B, FABP7, AKT2, GNB4, PDIA2, SLC61A1, CIB2, LETMD1, NUP62CL, ECSIT, SLC38A6, CREBL2, MAPKBP1, GPR173, SDCBP, PABIR1, CHST8, CLPB, RPRM, UPF3A, PHKA2, VCAN, CARD19, GALNS, PPP1R16B, PRSS51, PIP5KL1, SEPTIN6, SYT2, IFT172, LIAT1, NRBP2, DDX17, MINDY4, LIMK1, MRPL44, CCDC39, SF3B4, CFAP91, TIMM13, TEKT2, LMLN, RSKR, ZNF106, TMEM74, PTF1A, TDRD3, PNO1, SRRM2, DEPDC7, CCDC191, GSTM4, IMPDH1, OGFOD1, SSR3, RGS10, PRICKLE4, NABP2, AKAP8L, ZNF706, EPM2AIP1, VASP, CYP2D6, DHX8, MAMDC4, IGFBP2, DMWD, ZFHX4, BFAR, AFAP1, PWWP2B, IFT81, TMEM185A, IQCC, C3orf62, TNIP2, ZC3H12B, FUOM, ACLY, ROBO2, JPH3, PIPOX, HDAC10, SLC52A2, PLXNA4, WIPF1, NUDCD3, PTS, MON1A, TAB2, SLC29A1, ANO8, LRRC41, RXRG, CLDN6, CPZ, PNKP, INTS5, LIPT2, MUL1, LYRM7, ZDHHC7, DXO, PAN3, ASAP2, SYCE2, EXOSC5, RAD9A, CEP112, FAAH2, COXFA4L2, POMGNT1, KCNRG, SIX4, CCDC136, NAV2, PCP2, DTX3, MAD2L1, KIAA1671, PPP1R26, SMG9, WRNIP1, HIVEP1, TTC32, UBL7, VARS2, ARHGAP28, CHST3, SLC25A29, C1orf216, NUDT8, ALG3, ZNF585B, PRRT1, HYLS1, NOMO2, CTU2, ANKRD36B, CCND3, DNAAF4, ODAD4, DMPK, SASH1, MRPL32, CLHC1, SYNGAP1, FOXN3, IDUA, B9D1
Column: 41467_2020_19264_MOESM4_ESM.xlsx-Con-E3_vs_Con-E4-Gene_name
Caption: AD status on transcriptional profiles in iPSC-derived organoids, we performed RNA-sequencing (RNA-seq) at week **1**  Supplementary Data 1

Genes (436): BTBD3, ZNF488, EHD4, KLHL18, UBD, CENPW, POLR3D, TNS3, CFAP91, CCDC102A, STIM2, KATNAL2, GPR37, LONP1, SNAI1, CASP6, ARL5A, STC2, PRICKLE4, WWTR1, H1-5, HYPK, MAPKBP1, SHLD3, PRELID3A, HIVEP1, TASP1, TNIP2, MTHFR, C14orf119, FGF8, ATG101, SOCS6, OAF, LSS, TNK1, PWWP3B, PCP2, OCEL1, GGCX, TMEM184B, MAP1LC3C, IFT81, CCDC157, KLC2, CEP70, PUSL1, BCR, ZSWIM3, RNF157, PNPT1, LZTS1, PID1, PTF1A, NEUROG1, NRP2, H1-2, SRPRB, DDX47, PLEKHG1, SLC1A5, SLC7A1, RDH13, PDRG1, ALG3, PPP1R3D, GSTO1, TBX2, HABP4, C5orf34, B4GALT7, H2AC17, MPIG6B, GEM, SLC68A1, MCEE, DESI1, EPC1, TOMM40, AQP3, LAMA4, CHAC1, HOXB6, LCMT2, ESM1, SEC22B, LETMD1, ZNF331, ETV4, EFNB3, GPR3, CDH24, BMP4, LSMEM1, ATRNL1, WIPF3, ZNF395, PIK3IP1, TUBB, MFAP3L, JUN, GOSR1, ODAD2, HPS5, ZNF766, PMM2, ASPHD2, PDCD7, PDLIM1, TAGLN2, IRX2, EIF1AD, COA7, H2BC18, CD74, FHOD3, S1PR3, SUMF1, UGT8, KCNC3, AARS2, SRD5A3, H2BC9, TRIM24, KCNJ9, N4BP1, AARS1, DCDC1, CERKL, PBLD, YAF2, ZDHHC17, RNPEPL1, H2BC4, CAMKV, PRKCB, CCDC74B, TAS2R4, RBM20, MED18, SMIM24, ZFP36L2, LRRC17, DDX28, DNAJC28, MBIP, COL23A1, ABTB1, C9orf72, WDR55, DAAM2, H3C10, SEC61A1, ZNF684, ANKRD52, SCFD2, GCAT, MTMR12, ZBTB9, PPRC1, FADD, DSN1, GFOD1, IER5L, ISOC1, NR3C1, HOXB8, SEC13, ELAPOR2, DUSP9, UBE3C, FAM229B, PTGDS, ELK3, SMTNL2, TUBG1, GPR75, RNF216, METTL2B, ZNF701, SLC35C1, CAND2, YRDC, ENKUR, H3C4, SESN2, FLYWCH2, RNASEH1, H2BC11, NIP7, DND1, HOXC6, CREB3, ACSS3, NPLOC4, ARF4, COL4A1, GZF1, RARB, ARPC5L, TRIM22, KITLG, TMEM42, INO80B, PPP1R16B, HSD17B2, CACNG8, RCBTB2, ABR, CTH, PIGW, ERCC4, CCL27, H2BC8, SCAMP3, PPP1R10, CBX8, SLC45A3, ZNF628, C5AR1, DKK3, SLC35A4, THSD7A, CEP112, FAXDC2, C11orf96, FAM181A, H2BC26, WDR37, TPX2, FGD5, VPS37D, HOXB5, PSMC4, PTPN23, SEC16A, PCDHB5, SRM, CYP27A1, ADM2, HCN4, EYA2, CHPF2, ZNF668, CASZ1, MSS51, COL13A1, GOLGA3, PIBF1, TMEM161B, PDGFD, C1orf174, POLR2M, HERC5, WDR48, TINCR, SERAC1, OTUD1, YKT6, SLC25A16, CYP4V2, CHST3, PDXK, LYPD3, SYT2, GMCL1, MGAT5, ZNF106, KYAT1, SMIM20, C11orf24, ZNF460, OSBP, CLK4, ZNF619, RNF24, RNF39, GK, AGA, TDRKH, UBE2M, NUDT8, MAML2, GLIPR1, DNAAF10, NOL6, ORC5, TBX3, DHRS3, COX6B2, H2BC5, RNF19A, NALF2, SH3D19, MN1, PNO1, CFL2, WNT7A, ZNF214, SF3B4, H2BC7, CAMK1G, SEC31A, NPTX2, HS3ST3B1, ZNF574, FPGT, PCDHB6, PCSK7, FST, KCNC1, GUCA1B, ZNF408, CDR2, CYP39A1, TMEM70, FTL, MTOR, GUCA1A, ZMAT1, IDH1, C1QL1, INTS5, PCBD1, PYCR1, SIAH2, TOP3A, NPTX1, CD320, HAS2, USP43, NRBP2, PARD6G, ST6GALNAC3, PDIA2, GAL3ST1, SLC35E1, BAIAP2L2, FSIP2, TSNAXIP1, TNFRSF19, LAYN, SRRM5, METRN, SLC61A1, SRPRA, NIPSNAP3B, CATSPERH, ZNF865, PGBD5, NPHP1, VPS18, GPNMB, HOXA7, RARS1, FAAH2, ATP5MC1, SAC3D1, FNDC5, USP53, GREM2, VPS4B, HOXC5, CPLX3, ZNF292, GRIN2A, AKIRIN1, ETS1, BLOC1S4, SPATA2, YIF1A, CLPB, PIPOX, P2RY11, CREBZF, VPS53, TOX2, NFS1, CTU2, GAB1, H2AC8, HOXB7, FEN1, TANC1, ZFPL1, HSPA4, ADRA2C, CCKBR, TLCD4-RWDD3, TRIB3, RTL8A, SFRP5, SNN, CCDC92B, TSHZ3, TTN, ELMO3, HOXA5, SH2B2, ZC4H2, SLC12A4, ADAMTS10, ZNF300, CLCN6, AUTS2, ARHGEF6, PRTFDC1, TOB1, BDH2, RABIF, MDFIC, MPC1, GUCY1A1, PSPN, GOLGA5, HAND2, TICAM2, B4GALT5, DPP9, CCND3, ZNF69, PHKA2, KCNRG, DMAC2L, TTC14, UBN1, IDI2, LIPT2, CADM3, H1-4, ULBP3, INPP5F, VSTM2B, SLC27A4, CDH1, TIGD3
Column: 41467_2020_19264_MOESM4_ESM.xlsx-AD_E3_vs_AD_E4-Column_ID; 41467_2020_19264_MOESM6_ESM.xlsx-Fig_S7E-GeneID
Caption: AD status on transcriptional profiles in iPSC-derived organoids, we performed RNA-sequencing (RNA-seq) at week **1**  Supplementary Data 1

Genes (445): AARS1, CCDC102A, SLC35A4, ZNF214, GRIN2A, C1QL1, PCBD1, ZNF684, HAS2, GEM, SRRM5, ZNF460, C5orf34, GUCA1B, TMEM70, SESN2, H2BC5, ATG101, FEN1, ARPC5L, TRIM22, PTGDS, MT-CO3, TOMM40, ETS1, NRBP2, DPP9, YIF1A, SEC16A, ADAMTS10, SLC7A1, CASP6, EFNB3, CBX8, PCP2, ZNF574, LSMEM1, ARF4, TTC14, RARB, TINCR, ELAPOR2, WIPF3, ACSS3, RNF157, MN1, TNS3, HSPA4, FGF8, STIM2, ERCC4, DUSP9, GREM2, TSHZ3, BTBD3, TUBB, IDH1, KCNJ9, ZC4H2, PRICKLE4, RTL8A, AUTS2, DCDC1, DDX47, PTPN23, FTL, FADD, USP43, GPNMB, NRP2, H2BC26, ABTB1, PDLIM1, CLPB, MT-ND2, DHRS3, STC2, MTOR, ARL5A, VPS4B, DSN1, TMEM42, SPATA2, COL23A1, METRN, PNO1, SYT2, FAAH2, MT-ND4, MPIG6B, SH3D19, ARHGEF6, MDFIC, NOL6, GZF1, H2BC11, FHOD3, SMIM20, NPTX2, FAM181A, GOLGA3, MT-ATP6, LCMT2, ZNF331, PPP1R16B, INPP5F, METTL2B, RNF24, CAMK1G, KYAT1, PIBF1, ADM2, ELK3, CPLX3, TPX2, OSBP, FAM229B, PTF1A, PCSK7, RNPEPL1, CTU2, GAL3ST1, MAP1LC3C, MCEE, H2BC9, HAND2, ZNF106, MT-CYB, VPS37D, TSNAXIP1, H2BC18, PDCD7, HOXB8, LETMD1, SIAH2, PSPN, UBN1, ALG3, FAXDC2, NPLOC4, PRKCB, CCDC157, SEC13, VSTM2B, LRRC17, HYPK, LONP1, WDR55, ANKRD52, MTHFR, C5AR1, NPTX1, SNAI1, KCNC3, CD74, ENKUR, ZNF701, WNT7A, CD320, B4GALT7, FNDC5, ZFPL1, KATNAL2, KCNC1, ZNF766, SERAC1, TDRKH, PRELID3A, H1-5, TNK1, CACNG8, CHAC1, GFOD1, CEP112, ISOC1, H2AC8, PRTFDC1, HOXA7, DNAJC28, COA7, AKIRIN1, SLC61A1, TICAM2, HCN4, YRDC, SFRP5, ATRNL1, PPP1R3D, WWTR1, PHKA2, PIGW, GK, TRIB3, ZBTB9, ZNF408, ZNF865, FSIP2, P2RY11, TBX2, SEC31A, LSS, USP53, ZNF628, GSTO1, POLR2M, SLC27A4, NEUROG1, C11orf24, DESI1, GPR37, SF3B4, WDR37, ZNF668, CLK4, CASZ1, ESM1, GCAT, CFL2, OTUD1, HOXB6, THSD7A, TMEM184B, TOP3A, RARS1, INO80B, PPRC1, TUBG1, CCKBR, S1PR3, PARD6G, SRM, GPR75, CHN2, ZMAT1, AQP3, ZNF395, ODAD2, MTMR12, HOXB5, GLIPR1, CADM3, NIPSNAP3B, SMIM24, PNPT1, JUN, CEP70, PMM2, H1-2, RCBTB2, POLR3D, KLC2, KCNRG, H3C4, UBE3C, AGA, PLEKHG1, SOCS6, PDRG1, ZNF347, C1orf174, H3C10, CCL27, SMTNL2, PDXK, PIPOX, H2AC17, TNIP2, MFAP3L, HOXC6, ZNF300, CERKL, PIK3IP1, BCR, COL4A1, MAPKBP1, CREBZF, SNN, ATP5MC1, FST, INTS5, EPC1, SUMF1, N4BP1, SLC25A16, TANC1, EIF1AD, TTN, MSS51, CHST3, TOB1, NPHP1, FGD5, NFS1, F8A1, MT-ATP8, KITLG, CTH, MPC1, RBM20, CYP39A1, CYP27A1, CCDC74B, MAML2, LAMA4, FPGT, ZFP36L2, KLHL18, IDI2, MT-CO2, HS3ST3B1, GAB1, NR3C1, NOMO2, HOXB7, H1-4, UGT8, TAGLN2, SEC61A1, TIGD3, IER5L, HOXC5, C11orf96, FLYWCH2, RNF216, SLC35C1, SRD5A3, SEC22B, MED18, SLC1A5, DNAAF10, GMCL1, YAF2, SLC45A3, MBIP, RNF19A, ZNF488, SLC12A4, MGAT5, CLCN6, GOSR1, SHLD3, PID1, RNF39, SLC35E1, CAMKV, TMEM161B, GOLGA5, C14orf119, PDGFD, CDH24, CCND3, EYA2, UBE2M, PYCR1, RNASEH1, CFAP91, C9orf72, ETV4, LAYN, HSD17B2, RABIF, CDH1, SCAMP3, HPS5, SRPRA, CATSPERH, TBX3, PUSL1, CYP4V2, DAAM2, TRIM24, PWWP3B, GGCX, COX6B2, PGBD5, GUCA1A, HIVEP1, PPP1R10, PDIA2, CREB3, MT-ND3, BMP4, SRPRB, UBD, LIPT2, EHD4, ORC5, ST6GALNAC3, AARS2, WDR48, PBLD, PSMC4, ULBP3, BLOC1S4, DKK3, DDX28, TASP1, ZNF619, ZSWIM3, ZNF292, CAND2, BDH2, IFT81, COL13A1, TOX2, PCDHB5, OCEL1, LYPD3, SH2B2, CDR2, DMAC2L, DND1, NIP7, TAS2R4, VPS53, NALF2, YKT6, HERC5, B4GALT5, ASPHD2, PCDHB6, ZNF69, SCFD2, BAIAP2L2, GPR3, ABR, HOXA5, IRX2, CHPF2, NUDT8, ELMO3, LZTS1, ADRA2C, ZDHHC17, RDH13, HABP4, OAF, VPS18, NPEPL1, TNFRSF19, TLCD4-RWDD3, GUCY1A1, SAC3D1, CENPW, SLC68A1
Column: 41467_2020_19264_MOESM4_ESM.xlsx-AD_E3_vs_AD_E4-Gene_name; 41467_2020_19264_MOESM6_ESM.xlsx-Fig_S7E-GeneName
Caption: AD status on transcriptional profiles in iPSC-derived organoids, we performed RNA-sequencing (RNA-seq) at week **1**  Supplementary Data 1

Genes (808): AMH, COL23A1, IRF2BP2, HSD17B2, IFT81, CFAP298-TCP10L, GGA2, BTBD9, TLN2, THEM4, SNAPC4, PDGFD, NR3C1, LRCH1, TICAM2, EXOSC5, CAPN5, SSR4, GTF2H1, SZT2, OCEL1, PRR36, NANS, PPP1R26, AKT2, TH, NRBP2, SEC31B, QDPR, KLF6, PTN, EBF1, LMCD1, TLN1, MINDY4, AMOTL1, DHRSX, AMY2B, TVP23A, PPP1R16B, OAF, FAM227B, GOLGA8B, SLC35C1, IFT56, ACSS3, CBX8, TDRD3, FAIM2, MKRN3, PLCXD1, ZNF713, AP3S2, SH2B2, NPTX1, DDX49, C5AR1, PUSL1, ODAD4, FCHSD2, CPLX3, MMD, FAM181A, CENPS, RAPGEFL1, CCDC74B, ZC3HAV1, PTOV1, AKAP8L, HDAC10, MUTYH, ZFP37, IQGAP1, B9D1, DONSON, PLXNA4, PABPN1, TSNAXIP1, LRRC10B, PLAT, DUSP9, C1GALT1C1, LIMS1, EFCAB7, ALDH1L2, CFAP91, CALD1, ABT1, CDH1, SEMA6D, RGS10, NKD2, TMEM167A, LRRC59, FABP7, FST, PRICKLE4, AK6, CCDC33, HMGCLL1, MMP14, LSS, HTR1B, KCNK3, HDC, CCDC57, HIGD1A, TMEM94, ODAD2, PNKP, H2BC5, SH2B1, KDM4B, BBS1, B4GALT7, C5orf22, FXYD7, SLC18B1, BMP4, PJVK, NAV2, CSNK1E, ASIC3, SPATA6, CCDC159, INAFM2, GLB1L2, DUSP7, ARHGDIA, ZNF711, SEC22B, CYP27A1, NUMA1, NLGN2, SYBU, ENKUR, GK, NDUFB4, ZNF704, ZC3H12B, LIME1, BRF2, CYB5A, SPIN2B, PPP6R2, AQP3, CHKB, SLC38A6, TMEM91, ZNF706, JUN, SLC35A4, DENND1A, SVIP, ZNF574, SAT2, RAD9A, MRPS25, GRB2, RAB23, TMEM80, EBF3, PPM1F, PABIR2, RPL39L, CENPS-CORT, TNFAIP3, WDR47, BICD2, GNG11, PIEZO2, PIGW, PLEKHG1, GTPBP6, CBFB, CEP70, SLC43A3, SPMIP4, POMGNT1, HAS3, ZNF766, ZNF786, PEMT, PIN1, SORBS1, INKA1, CCDC142, DDX17, CHST8, JPT1, POLR3D, NEURL2, KIF3C, C21orf58, CDH24, RPGRIP1L, RARS1, TSPAN5, ADAMTS10, FGD5, PPP1R9A, NRP1, ABITRAM, HSF2, GRIK1, ANKRD10, GCC1, NIPSNAP3B, FBF1, CUEDC1, SPPL2B, INPP5F, MAP3K15, PER3, TTLL3, CHKA, LYSMD1, CISD3, LAYN, PLCD1, NABP2, CACNG8, MGAT5B, XKR8, TGFB1, EPHB4, CAPRIN2, ALG3, TTC14, HYLS1, WWTR1, OSTC, PRSS33, CDHR3, SLC1A5, IL18BP, NDUFAF1, KAT2A, ZNF432, NPR3, DUSP26, SMTNL2, NR2F6, ANO8, ARHGEF6, TUBGCP6, RDH10, SUMO1, LTO1, CDH3, TOX2, TUG1, DCAF8, ABTB1, CCDC191, SNAI1, MAB21L2, BRD3OS, RALA, FLNC, TUBB, TIGD2, CALCOCO1, GSTM2, H2BC18, CEP112, C3orf62, VOPP1, CNTN3, IFT74, YRDC, PRICKLE1, PDLIM1, NIBAN2, CDC42EP1, EDIL3, MAP1LC3C, SESTD1, ISG15, CIB2, SMS, TSHZ3, TBC1D10C, KRABD5, IFT43, FAM193B, BAIAP2L2, HLA-DPB1, KITLG, THSD7A, GFPT2, HS3ST3B1, WBP1, CORO7, NTRK2, WDR19, CNIH1, COL4A1, SOCS2, MVB12B, AGA, CTU2, SAC3D1, BBIP1, FHL3, CNTN2, SCAMP2, R3HDM4, CFAP410, LIAT1, SCFD2, TSPAN15, MAP3K12, SEMA7A, PDCD4, SIRT5, VSTM2B, ZNF862, LZTS1, IFITM10, KIRREL3, PLOD3, TNK1, WIPF3, F11R, TUBG1, ANXA9, ADRA2C, LAMC1, QSOX1, RAC3, ZNF106, BTBD19, LRRC71, GIPR, CIAO3, UHMK1, TBC1D8, PLXNB1, ARMH1, CBY1, TBL2, LARGE2, SHLD2, ASTN2, LRRC55, TDRP, ASCC2, SCCPDH, PRPH, SDHAF1, DCUN1D5, JMJD7-PLA2G4B, PRRT4, PFN1, UPF3A, SPTBN2, FBXL12, ETF1, ATPSCKMT, OSGEP, FOXN4, EHD4, ANKRD26, TSLIG3A, PPP1R3B, CARD19, FAM228A, SLC45A3, PRRT2, TRIB3, PHOX2B, CEP83, CCS, UBE2Q2, C5orf24, VIRMA, SUDS3, ZMYND11, CHP1, CNTN1, ADAM19, SLC25A20, TUBB3, GNB4, ALG11, DTX3, DPF3, STX1A, ZSWIM3, PTF1A, YPEL4, WDR36, IMMP1L, SOX15, PRKCB, POU3F1, SIX4, ZFP2, PLPP7, DNAAF4, RCBTB2, PITPNB, LIMK1, CD74, TOP2B, PYGL, ZNF514, CYP11A1, SYNGAP1, SHB, PPP5C, MUL1, CCDC157, LRRC61, NUDT7, LUC7L, RAP1GAP, ROBO2, IFT46, CCDC148, CNPY4, GATAD2B, WNT7A, CFAP36, TMEM67, SNRNP70, ECE1, PXMP4, PRDM4, DNAI1, PIPOX, PLK2, LRRTM4, NDFIP2, FBXO36, LAMA4, MORN3, ASXL1, SRD5A3, KCNRG, DEF6, RND2, NELFCD, CENPW, SERPINB9, PAQR6, B4GALT5, LBH, FOXN3, RPL28, C1QL1, DMPK, CFAP298, SYT2, NPIPA1, C11orf71, FRA10AC1, DPYSL4, SLC12A4, EMC9, SYT17, POU4F1, TARBP1, ZFP36L2, RBM6, KATNAL2, FSCN2, NUP42, IRX2, NUDT8, RAB12, CLDN6, STK36, CYP2D6, RTN2, SLC25A42, ACLY, COX6B2, PIAS2, C20orf96, DACT3, OBSCN, COXFA4L2, ERAP1, ID4, S100A10, TAB2, WIPF1, IGSF3, BMP1, QTGAL, MTG1, ZNF446, ZCCHC24, NHSL1, CCND3, AMD1, INO80B, C11orf96, IKBIP, CREBZF, ZNF302, MGAT1, BFAR, SRM, GNB3, SEC61A1, EZH1, CERCAM, BDH2, ECHDC3, MON1A, FRZB, RAB10, RBM20, FAM204A, FUOM, TUBB6, HAS2, ADAM12, HUNK, CPZ, AP3M2, PSMF1, PHF21B, NDUFAF6, PID1, TEKT2, GAS7, ASAP2, IFT140, PYCR1, HIVEP1, MOV10, H2AC8, RNF150, IDI2, ATF1, C19orf12, ELK3, SSR3, PLCH1, RABL2B, DMWD, CYB5R3, HLA-C, RTL8A, SERTAD3, RTL5, PMAIP1, DUSP28, YKT6, LMLN, GRIN2A, DNAH1, OXR1, NBPF19, SRRM2, ARRB1, TMEM234, WDR31, WDR6, STC2, WDR27, ERRFI1, IQCE, LOXL2, ENO3, PLXDC2, PPP1R3E, PRKN, CEBPB, GUCY1A1, SMARCD3, DCTPP1, TNRC6C, PDIA2, TTC32, NENF, MPIG6B, CCDC181, KDM7A, RAB6D, STIM2, ARHGAP28, MMGT1, SLC61A1, LYPD3, CACYBP, NPIPA3, FITM2, LRCH4, VASP, TMEM39A, MAMDC4, MEAF6, CXCL12, PTGIS, C9orf72, POMT1, TRIM21, LENG8, SNAI2, CATSPERH, TP53TG5, GSDMB, IDUA, DYNLL1, ETS1, BCL3, KIAA0753, ZDHHC22, MYO5C, LPCAT4, FTO, WDR90, MROH8, TRIP10, PIP5KL1, ZC3HAV1L, NAA16, NEK4, KATNIP, VPS4B, CDK10, PHKA2, ECSIT, CCDC80, ZDHHC7, TRIM22, ULBP3, PMP22, ZBTB2, IQCC, EIF2S1, ITM2A, MTHFR, CBLB, WFS1, SIKE1, IGFBP2, POSTN, SEC31A, NEBL, GEM, DALRD3, TMEM87A, TEX9, ISLR2, PYROXD2, PPIL3, NXT1, ARCN1, CHAC1, RBM23, NMT1, PNPLA2, EARS2, SIRT3, FLII, TMOD1, PCDHB6, SCG5, FASTK, UBL5, ZNF668, RNASEH2C, SRPRB, SMIM43, ACTN1, IDH1, TMEM255A, EFEMP2, CDK9, SMTN, GUCA1A, IZUMO4, DCDC1, IGF1R, ZNF462, DCC, ARHGAP42, RIMS3, GLI4, GALNS, IQANK1, PHF10, ZPR1, MLH3, TNKS, MSI2, ENTREP3, FGF8, STAM, ZNF813, IFT172, USP43, WRNIP1, GNG4, SASH1, PRIMPOL, MATCAP1, TTC21A, CFAP44, TCF25, FSIP2, KLHL18, G3BP2, NUMBL, C11orf68, MZF1, CLHC1, POLR1F, RHOG, C11orf24, APOBEC3C, AKAP12, CTSO, L3MBTL1, WSB1, H1-4, B4GALNT1, SRRM4, HLA-B, TPM2, PLA2G4B, AHCY, KLHL3, PHF20, VEGFC, UNC80, AKIRIN1, SDCBP, VAMP8, DCDC2B, IQCK, NTN5, PEX16, MIEF1, SYCE2, UBP1, PILRB, TANC1, C1orf159, SCNN1D, VPS18, DHX32, INTS5, MGAT5, MYRF, SACS, PAG1, ZNF576, FKBP7, HINT1, VARS2, NUP62CL, BRICD5, RPRM, NGFR, HAUS2, OPCML, JDP2, PKMYT1, GREM2, CACNB1, GPC2, PDRG1, DYNC1H1, VTI1B, DZANK1, MAPKBP1, FBXO17, SEPTIN6, SHISA7, VCAN, NPHP1, FRY, FMNL2, HOXC6, PWWP2B, VAT1, ATP8A1, ETV4, VPS9D1, NME9, AFAP1, KCTD17, CDKN1C, DDX59, ZMAT1, DUT, CHD3, EPHB1, RNF24, GDPD2, SLC60A2, ZNF205, HAP1, IFT25, XBP1, PML, PCDHB5, CYP4V2, CROT, PNO1, VCL
Column: 41467_2020_19264_MOESM4_ESM.xlsx-AD_E3_vs_Con-E3-Column_ID; 41467_2020_19264_MOESM6_ESM.xlsx-Fig_S7F-GeneID
Caption: AD status on transcriptional profiles in iPSC-derived organoids, we performed RNA-sequencing (RNA-seq) at week **1**  Supplementary Data 1

Paper: PMC7608683 (part 1 of 3)
